Paper: PMC10832999
Gene lists read by software from the paper's tables and supplementary files (Rummagene). Names were converted to human gene symbols, whatever the organism studied; row order is not kept.

Column: nn3c11177.nxml-Table_1-Gene
Genes (11): ANGPT1, EGF, FGF2, GAPDH, IL10, IL1A, IL6, KDR, MRC1, PECAM1, TNF

Column: nn3c11177.nxml-Table_2-Gene
Genes (7): GAPDH, IL10, IL1A, IL1B, IL6, MRC1, TNF
